Gene lists read by software from the paper's tables and supplementary files (Rummagene). Names were converted to human gene symbols, whatever the organism studied; row order is not kept.

Genes (8): ERBB2, HRAS, KRAS, MYC, MYCN, NRAS, RET, SRC
Column: v1.xml-Table_1-Oncogenes

Genes (12): APC, ATR, BARD1, BRCA1, BRCA2, BRIP1, CDH1, CHEK2, CTNNB1, EXO1, FANCD2, FANCE
Column: v1.xml-Table_1-Tumor_Suppressor_and_DNA_Repair_Genes

Genes (12): FANCG, FANCM, FH, FLCN, LIG4, MLH1, MLH3, MSH2, MSH3, MSH6, MUTYH, PALB2
Column: v1.xml-Table_1-Unnamed_2

Genes (13): PMS1, PMS2, PTCH1, PTEN, REST, SMAD4, SMARCB1, STK11, SUFU, TP53, VHL, XRCC5, XRCC6
Column: v1.xml-Table_1-Unnamed_3

Paper: PMC3075924
